Paper: PMC10679662 (part 2 of 2)
Source: Rummagene, which extracts columns of genes from supplementary tables. Genes are given as human symbols even where the study used another organism, and not in the table's order.

Column: mmc3.xlsx-NC-D3-ZEB2-Mutant-Downregulated-Unnamed_7
Caption: NC induction resulting from the loss of the N terminus (Figures 3D and S3A; **Table S2**)  Table S2. Differentially enriched genes identified in the ZEB2 N-terminal mutant, related to Figure 3
Genes (228): VGLL3 ERVH48-1 OLFML3 DRAXIN INSR MN1 GRPR TUB MGAT4C GDPD2 MADD CASKIN2 RARRES2 AGO2 GAREM1 UGP2 RHOU TXNRD2 LIMCH1 CRB2 TGFB2 PHACTR2 APH1B HDAC11 PRMT8 KMT2B KNDC1 SOX21 UBR1 IRF2BPL USP44 CD24 PKIB ENPP2 EN1 ULK3 TRIM56 PRRX1 CTSF KSR1 TSPAN13 HESX1 BNC2 BIVM-ERCC5 ANXA2 IFT172 ZNF441 RGS5 PCDHGA11 GCLC ARHGAP42 MLLT10 ZNF572 CSMD2 CYP27B1 PDP1 CXCL12 ISG20 PLCL2 CNTN2 LBH NTRK2 MAOA AAK1 LGR4 EXOG WNT4 CNNM2 VRTN TTN TRPC4 MYO10 AUTS2 ZNF439 GFPT2 NUDT12 SMOC1 MTUS1 TMEM178B ZFP36L1 SALL4 ZNF106 OXCT1 USP9X HDAC4 KIF21B NEB TNN TRIM4 SESN3 PLAAT3 TNFRSF10A PCDH1 SOX2 PDPN PIPOX DVL3 PRDM14 DTX4 CYP26C1 ARMCX1 PCDHB5 FEZF1 SEZ6 DCX CLOCK TRPM8 TNS3 PDZD4 NRIP3 FOXB1 PRKCB P2RX6 CYP26A1 GRB14 OBI1 CCDC93 BEND3 PCDHAC2 CRIPTO NUDT9 MED12 HRH2 ZNF578 SDR42E1 BRCA1 CCDC69 GIGYF2 ITGA6 PLAT RREB1 GATAD2B PTK2B GALNT10 ARHGAP23 MEIS1 GPRC5B KIAA0040 APELA EP300 TEK COMT C6orf141 FAM107A FAM124A ILDR2 OLIG3 COL1A2 DYNLT3 ADCYAP1R1 DRC11 FOXJ1 AK2 FGD4 CACHD1 BAALC HES3 ODAD2 PODXL AMOT BEND4 BACE2 WNT5A TLE5 CMKLR1 ANTXR1 DBX1 SPP1 ANO9 LIMA1 PAPLN CDK14 DAPK1 NRCAM GPM6B ZNF667 SHISA3 CHP2 FHOD3 ABHD14A-ACY1 SFRP1 SERPINB9 LITAF MYO3A DOCK10 ZNF641 BRCA2 FAM181B GCNT1 BTBD17 PPP1R3B GSTCD BACH1 RTP1 GABBR2 FZD5 BCAT2 SNCAIP TENT5B SFMBT1 MED14 PXDN TRIM22 AHNAK FMO2 SLC12A8 ZNF736 POU6F1 SBK1 ATG2B NNT PLXNA3 TMEM131L CARS1 IDO1 PLAAT5 CNMD PHOX2A PDPR TENM4 PHF19 DGKQ LRP2 CUZD1 MCF2L2 CDCA7L PNMA2 TLE2

Column: mmc3.xlsx-NC-D3-ZEB2-Mutant-Upregulated-Gene_Symbol
Caption: NC induction resulting from the loss of the N terminus (Figures 3D and S3A; **Table S2**)  Table S2. Differentially enriched genes identified in the ZEB2 N-terminal mutant, related to Figure 3
Genes (256): NWD2 SEMA3F CREG1 EPHA7 MEGF11 SERTAD4 ETV3L PAH NKX1-2 RTN2 GAD1 LPAR6 HS6ST2 GAS1 DLX5 PPP1R16B ZNF385A KCNMB4 TFAP2B ADAMTS19 SOX15 PCGF3 RTN4RL1 PXDC1 TFAP2A IER5L GADD45A TCP11L2 LRRN3 COL9A3 PAMR1 MCC PCDH17 SYNE4 KLHL4 YAP1 CDA PLA2G7 RORB NPFF ST14 KRT18 EHBP1L1 SLC1A1 LHX5 NOG MSX2 GRIN2A FGF19 ZBTB46 ESRP1 DKK1 BMPER SLC16A3 LGI1 PLEKHH1 DOCK11 ZNF726 CACNA2D1 CA12 TENM2 KHDRBS3 LEF1 PDE4D PLAU GRHL3 PTH1R C11orf96 SHB HAND1 KLF6 THBS3 CDH6 NFE2 GATA2 SLC24A4 IKZF2 SKIDA1 ISY1-RAB43 CDH3 SLIT1 FUT2 PCDHGC3 FBN2 TANC1 FHIP1A SYT7 CHRNA3 APCDD1 MAL2 ID4 ADGRV1 DLL1 TNFRSF11B RAB25 PLPPR3 RNF152 SEL1L3 SPRY4 ALCAM SAMD11 FCGR2A FGF12 GREM1 DACH1 ROBO3 AXIN2 EYA2 BAHCC1 ARHGEF5 NRP1 PRTG COCH CCDC152 SIPA1L2 PRDM1 FOXD3 LYNX1 SP8 CNTNAP3 SGPP2 GLCE KRT19 MBNL3 MAF SNAI2 HAS2 TFAP2C SMTNL2 WDPCP SLC2A3 RBP1 NAV3 KDM6A ENC1 STMN2 CCDC146 TRABD2B TFPI CHRNB4 EYA4 MFAP4 LRAT TTC29 HHIPL2 CCDC80 ADCYAP1 SEMA3A ALG14 IFITM1 TMEM132C MXI1 AP1M2 AIPL1 SOX9 STRA6 PRKN COPZ2 STOM BMP2 COL2A1 GDA DSP TPST1 NOTUM ZC3H6 PKD1L1 DLX3 TNIK KRT7 VSNL1 DCLRE1C PCSK2 COL9A2 LARP7 LRRC61 GFOD1 SPTSSB CPEB2 FURIN FJX1 ZFHX4 KCNG1 MYO3B TNC WLS LCK CD99 PDE11A TSPYL5 RAB29 COLEC12 EOMES FGF17 SYT2 HPN WHRN RIPK4 TGFBI DISP1 CDC42BPG RCAN2 ITPR1 ITGA5 ARHGAP15 CDON EGFLAM CDH9 RAB11FIP4 PRSS8 GABPB1 CBR1 NKD1 POU2F3 RSPO3 UNC5B FGF3 OLFM3 VWF BMP5 OR4D1 B3GNT8 ID1 LRRC4C RGPD6 CRABP2 COL26A1 DNAJC6 LMX1A MAML3 PCDH10 IFI16 SP6 FOXI3 BAMBI SMAD7 PCDH11X SDK1 PACRGL KRT8 SLC35F1 RAB11FIP2 RAPGEF4 MSX1 PROM1 ZSWIM6 PAQR5 ZNF562 SLC7A11 ACTA1 AMIGO2 GPR107 GDNF PAX7 PAX3 ID3

Column: mmc3.xlsx-NC-D5-ZEB2-Mutant-Downregulated-Gene_Symbol
Caption: NC induction resulting from the loss of the N terminus (Figures 3D and S3A; **Table S2**)  Table S2. Differentially enriched genes identified in the ZEB2 N-terminal mutant, related to Figure 3
Genes (422): GNAZ SP8 COLEC12 MMRN1 GDF6 RGMB SERPINF1 ACTA1 KBTBD11 DLG4 GDF7 LMO1 NRG2 ATP8A1 ACTN3 ETV1 ERVH48-1 PAPLN FOXB1 SHISA2 DLK1 SYT4 GDF10 FBXL16 SPON2 CKB ADCY1 DERL3 SERGEF PRDM6 GPR153 RSPO3 HES4 LARP7 POGLUT3 TRHDE CDH9 NRG1 LRRN2 ADAMTS15 TMSB15B PTPRO KCND1 BARHL1 ALDH1A3 RELN DMBX1 PLXNA4 PER3 VANGL2 TMEM59L ROBO3 ZNF219 CLGN ID2 HMGCS1 BMP2 ASRGL1 FZD10 LMTK1 NWD2 LGI1 FUT9 NCAN ZIC5 ELAPOR2 TMEM130 CPNE7 THEMIS2 TAC1 IRS1 AOX1 MAP6 GABRE EGLN3 SCCPDH BAALC AMPH PAX3 LIPG TRPM8 EPHB1 TUBB2A CTSF AFF1 ELAVL3 SAMD11 KCNH2 PGBD5 BGLAP GYG2 KLHDC8B PMEL SOX5 SOX21 MAPK10 ZIC2 MARK1 PCDH9 ZNF578 FILIP1 CACHD1 NDUFA6 FASN IGFBP7 CEP152 HEBP1 RFX4 CLU WNT1 TEK EMP3 EMP1 PLEKHB1 LARGE2 CAVIN1 GATAD2B CFAP96 APLP1 NOTCH3 WNT3A PALM3 IQGAP2 ENO2 MDFIC ABCA3 FGFR3 IL6ST WNK2 RBM24 ZNF503 SHISAL1 GRIK5 ADNP2 XKR8 IRX1 SLC2A14 CPE RTN4RL2 SEMA3C BTBD17 GPR27 CYFIP2 SOX2 POU4F1 FAM181B IGFBPL1 FOXD3 DOK5 MYL4 TRABD2B CRB2 ADAMTS16 WNT5B PCBD1 ZNF704 BOC CREB3L1 SLC15A2 ZNF585A ECSIT ASCL1 UNC5D ANPEP DACH1 NNAT SLC29A4 CNRIP1 ANK2 CHRD DRAXIN GBE1 NOTUM EPHA4 MSX1 RSPO2 WNT10B TLE4 PCDH11Y FBN1 SEL1L3 RND1 ENPP4 FBXL14 ABHD4 COLGALT2 PRMT8 SLC6A8 EFNA3 FGF12 CAMK1 GREM1 MT2A CTNND2 TXNRD2 DPYSL5 CTSV GLDC SEMA3B ST8SIA3 E2F8 NKD1 NEUROD4 ID4 STOX1 ZPLD1 FIBCD1 OLFM3 TMEM132C PROX1 DNAAF3 GNAO1 RTN4RL1 SCN5A BMP4 RAB6B PDGFRB CYP26C1 SLAIN1 ANO2 CFAP92 SV2C ARMCX1 CYP26A1 TRAPPC9 C11orf87 CDH2 UNC13A SYNM ATP2A3 TPBG NUCB2 VEGFB PAX5 PCDHB5 SLC35F1 DNAH9 ANKRD6 CD82 TRIM4 SYT17 USP44 TTC29 COL14A1 C11orf96 PRR36 MYC MAP2K7 FBXO16 HMX2 PDSS2 MAP7D3 PAM SEMA5B PARM1 BIVM-ERCC5 SLIT2 ACTA2 MGAT4A DRC11 PHOX2A CNTN2 ARHGEF4 NOS2 OTX2 BRSK2 MYL9 TFAP2C SEMA3A CELF3 OLFM1 EMX2 C2CD4C MEIOB FOXH1 GAP43 TUBB2B FGFR2 MARCO TM7SF2 ZIC3 GSR MAPK8IP1 LIX1 GALP KIAA1755 NRN1 CALCR MAPKAPK3 MAB21L2 TRIM47 CPED1 DNER CDH11 INSIG1 LRATD2 PAX6 RND3 SYT11 PLEKHA3 CACNG7 LMX1A FAM124A ZNRF3 ARL4A PHYH NKAIN2 PDE2A ST8SIA2 ECEL1 ADGRG1 TBC1D3I ACTC1 GPM6B CDH6 DKK1 NUP210 FAIM2 PGAM2 NKX6-1 KCNB1 FGFBP3 DCLK2 LRRC8B C6orf118 IGDCC3 TMEM151B SLC25A10 AHNAK NHLH1 PCSK9 AJAP1 KDR ITGA7 COMT PNMA2 PODXL SDK2 PYGM ID1 LDB2 DDN ETV5 CXCR4 CDR2 SVIP CRISPLD1 SOX9 NTNG2 TMEM132D STK33 STXBP6 ZNF736 VAT1L BEND4 DEAF1 TFPI PCLAF EPB41L5 TMEM88 ANO3 CRAT SV2A IFI6 CSPG5 PTN POU3F2 SEZ6 NPAS4 TCEAL5 HS3ST4 TAGLN SPAG16 TCF7L2 GALNT17 CLEC18C KCNA4 CRABP1 PRRG3 ARHGAP15 TRIM8 MAP2 SERTM2 TMEM35A MNS1 MED12L APCDD1 DENND11 POU3F1 PCDHGA11 WNT8A C17orf107 ZNF441 GKAP1 STX3 AKAP12 CLEC19A ITGA6 CA10 SCML2 ZFHX4 CACNG3 EFNA2 AXIN2 PAMR1 NUAK2 MAP1A FAM114A1 PIM1 FST CGREF1 ILDR2 AKNA NUDT12 FOXJ1 EPB41L1 PARD3B KCNK10 ZXDA CDH4 DPY19L1 EPDR1

Column: mmc3.xlsx-NC-D5-ZEB2-Mutant-Upregulated-Gene_Symbol
Caption: NC induction resulting from the loss of the N terminus (Figures 3D and S3A; **Table S2**)  Table S2. Differentially enriched genes identified in the ZEB2 N-terminal mutant, related to Figure 3
Genes (351): OSBPL10 TMEM54 C7 ABCC8 DSP ELL2 TANGO2 EFNA5 PPP1R1B ITM2C PNPT1 SGPP2 TMEM92 NIPAL4 FBLIM1 PRSS8 DYSF TSPAN18 PRSS12 ATP1A1 GRHL1 PIK3C2G DCN ARRB1 RREB1 VAX1 GATA3 SCN4B S100A11 SPSB4 RAB11FIP4 RIN1 ARSJ HIP1R PRKCH SFN CNTN6 COL9A2 SSC4D PPP1R10 S100B CD52 ZNF362 TMPRSS2 CARD10 KRT19 KCNK5 SUN2 HIPK3 RAP2C POTEF STYK1 EPOP INHBA GDA AGL PKP4 ZNF462 FAM89A USH1C LMX1B COL25A1 CTSZ ANXA3 BRINP3 PKP2 ERRFI1 GPR78 TMEM121 AMIGO2 ADAMTS18 CCSER1 SFMBT2 CTDSPL SH2D4A ARHGAP10 GAS7 RHOBTB3 NID2 AP1M2 EFEMP1 KRT18 PCDH15 SOX6 TMEM40 KCNQ5 PAK3 TPD52L1 CNTN1 ZNF350 TRIM38 SLC16A4 SLC27A6 EXOC7 TTC6 COL9A3 SDC4 EPCAM HUNK ZBTB16 ZNF778 MS4A10 LRP5 CDH1 TMPRSS13 ARHGAP31 SCNN1A UCP2 ITGA4 CDC50B SACK1B ADRA2B VAV3 VGLL1 MMP17 IGSF10 MUC15 ATP10D ALG3 CYP1B1 POTEI RBBP8NL MST1R DLX3 RAB26 DGKE PCDH10 PPL ST14 TARS1 NGFR EPHB3 ETS2 HS6ST3 TMCO4 PDGFRA ITPRID2 ABCB4 ZSCAN10 MYO7A HAPLN1 SYT7 SLITRK6 SCNN1G OAF TCF21 SLFN13 TBX2 HRK COL11A2 ACP3 GRHL3 GUCY1A1 NLN PRDM12 QSOX1 MAP7 LAMA4 ADAMTS9 PPP1R16B FMR1 ESRP1 ARHGEF19 PLA2G4F CBS ERP27 CSMD1 ARHGEF15 VSNL1 TMEM163 DLX4 AFAP1 HOPX LUM ATP10B BNIPL CFAP44 CCDC33 ANO9 KRT7 SAT1 SULF2 RBM47 TRIM73 WFDC2 PATJ PLSCR1 ST8SIA6 EDN3 SNX18 BMP3 CRISP3 MSTN AHDC1 BTN3A2 ZNF750 SH3PXD2A MYO5B ELF3 GFRA1 TWIST1 FOXC1 MBNL3 MAP4K4 PKP3 MROH1 TES ACVRL1 ARL11 SNX1 SLC18B1 SPHK2 PHLDA1 CYREN GYPC SKIL MEF2C SELENOP ATP8B1 NMNAT2 GRIK2 FUT5 LRRC61 FRMD4A KANK4 TP73 ARSD PRKN CPXM2 TFAP2B EPHA1 HNMT COL9A1 MPZL3 KCNJ13 SEMA3E DNAJC11 THADA KCNJ16 DIS3L PLS3 TBC1D3C PADI2 KIAA1217 ADAMTS17 RGL3 FGD5 IFNLR1 WDR86 WNT6 SORCS1 IL17RD NYNRIN ARHGEF38 RAC2 SHQ1 FLRT1 MAP3K6 MIA LAD1 NBPF20 ACTN1 SACK1F PLEKHF1 ANKRD34B NID1 PTPN6 L1TD1 SPMIP5 TRPV6 HDC MUC16 FBN2 NPIPA8 FREM2 CACNA1C ITGA9 RAB25 POTEE TMC5 CLDN7 NBEAL2 EFNA1 OTOGL FRMPD3 LTB ARAP3 CFP DISP2 SCN1A DAAM2 KIF1A EPHA6 CTTNBP2 PDLIM1 EYA4 ESRP2 NPNT ZFP36L2 SPTBN2 TCF15 FAM13C ACSL4 OPCML BMPER MARVELD2 ERMP1 ELF5 MLPH OTOA SLCO4C1 TACSTD2 MPPED1 PLXNA2 COL5A2 HIVEP2 PRSS33 SHANK2 TMPRSS11F MMP2 NABP1 FNDC7 SPINT1 CLDN4 EYA1 HPSE2 CTAGE4 MAST4 ITPR2 HSPG2 ASAP1 VCAM1 P2RX6 SPTLC3 KIFC3 KIF21B ARHGAP28 MELTF IGFBP5 GRM7 INKA1 TMPRSS4 MICALL1 MYOF SCN3A IGF2 CLSTN2 FAM110A ZNF316 PPP1R13B SCAF8
